Paper: PMC8111743
Source: Rummagene, which extracts columns of genes from supplementary tables. Genes are given as human symbols even where the study used another organism, and not in the table's order.

Column: 13046_2021_1942_MOESM1_ESM.docx-0-Name
Caption: set as: 95 °C for 5 min, and 40 cycles of 95 °C for **1**  Additional file 1: Table S1. The primer sequences for qRT-PCR in this study
Genes (6): ALKBH5 LDHA NANOG PKM SLC2A1 ZFR
